Paper: PMC12675417
Gene lists read by software from the paper's tables and supplementary files (Rummagene). Names were converted to human gene symbols, whatever the organism studied; row order is not kept.

Column: deaf198.nxml-Table_1-Gene
Genes (6): BRCA1 BRCA2 CFTR CYP21A2 GJB2 HBB

Column: deaf198_supplementary_data.docx-0-Gene_p_q
Genes (893): AARS1 AARS2 ABCA12 ABCA3 ABCA4 ABCB11 ABCC8 ABCC9 ABCD1 ABO ACAD9 ACADM ACADS ACADVL ACAN ACE ACKR1 ACO2 ACOX1 ACOX2 ACSF3 ACTA1 ACTA2 ACTC1 ACTG1 ACTN4 ACVR1 ACVRL1 ADA ADAR ADGRG6 ADSL AFF2 AFG2A AGA AGK AGL AGT AGXT AHI1 AIFM1 AIPL1 AIRE ALAS2 ALDH3A2 ALDH7A1 ALDOB ALG3 ALG6 ALG8 ALMS1 ALOX12B ALPK1 ALPL ALS2 AMMECR1 ANG ANK1 ANK3 ANOS1 ANTXR2 AP4B1 AP4S1 APC AR ARHGEF9 ARSA ARSB ARSL ARX ASAH1 ASL ASNS ASPA ASPM ASS1 ATAD3A ATL1 ATM ATN1 ATP2C1 ATP6V1B1 ATP7A ATP7B ATP8A2 ATRX ATXN1 ATXN2 ATXN3 ATXN7 AVPR2 B3GALNT2 B3GALT6 B9D1 BAP1 BARD1 BBS1 BBS10 BBS12 BBS7 BCAP31 BCKDHA BCKDHB BCL11B BCS1L BEST1 BLM BLTP1 BMPR1A BMPR2 BPNT2 BRAT1 BRCA1 BRCA2 BRF1 BRIP1 BTD BTK C1R C3 C9orf72 CACNA1A CACNA1C CACNA1S CANT1 CAPN3 CASK CBS CC2D2A CCBE1 CCDC22 CCM2 CD3E CD40LG CDAN1 CDH1 CDH23 CDKN1C CDKN2A CEP135 CEP290 CFH CFHR5 CFI CFTR CHAT CHD1L CHD7 CHEK2 CHM CHRNA1 CHRNB1 CHRNE CHRNG CLCN1 CLCN7 CLDN14 CLN3 CLN6 CLPB CLRN1 CNBP CNGA3 CNGB3 CNTNAP1 COG5 COL10A1 COL11A1 COL18A1 COL1A1 COL1A2 COL2A1 COL3A1 COL4A1 COL4A2 COL4A3 COL4A4 COL4A5 COL4A6 COL5A1 COL6A1 COL6A2 COL6A3 COL7A1 COL9A2 COMP COPA COQ2 COQ4 COQ9 COX15 CPS1 CPT2 CRB1 CRB2 CRYAA CRYGC CSPP1 CTC1 CTNS CXCR4 CYBB CYP11A1 CYP1B1 CYP21A2 CYP26B1 CYP27A1 DARS2 DBT DCHS1 DCLRE1C DCX DDC DDHD2 DDX11 DDX3X DEPDC5 DES DGUOK DHCR24 DHCR7 DIAPH1 DICER1 DKC1 DLD DLL3 DLX3 DMD DMPK DNAAF5 DNAH1 DNAH11 DNAH5 DNAI2 DNM1L DNMT1 DOCK6 DOCK8 DOK7 DPAGT1 DPYD DSC2 DSG2 DSP DSPP DST DUX4 DYNC2H1 DYNC2I2 DYSF EARS2 EBF3 EBP ECHS1 EDA EDAR EFNB1 EIF2AK3 EIF2B2 ELANE ELN ELP1 EMD ENG ENPP1 EPCAM EPG5 EPHA2 ERCC2 ERCC3 ERCC5 ERCC6 ERCC8 ESCO2 ETFA ETFDH EVC EVC2 EXOSC3 EXT1 EXT2 EYA1 EYA4 EYS F11 F2 F5 F8 F9 FAH FAM111B FANCA FANCB FANCC FANCF FANCG FARS2 FAS FBLN5 FBN1 FBN2 FBXL4 FBXW4 FDXR FGB FGD1 FGF10 FGF8 FGFR1 FGFR2 FGFR3 FH FKRP FKTN FLCN FLNA FLNB FLNC FLT4 FLVCR2 FMR1 FN1 FOXC1 FOXC2 FOXL2 FOXN1 FOXP2 FOXP3 FRAS1 FREM2 FRMD7 FRRS1L FTSJ1 FZD4 FZD6 G6PC1 G6PC3 G6PD GAA GALC GALNS GALT GATA2 GBA1 GBE1 GCDH GDAP1 GDF1 GFAP GJA1 GJA8 GJB1 GJB2 GJB3 GJB6 GLA GLB1 GLDC GLE1 GLI3 GLRA1 GM2A GMPPB GNAS GNE GNPAT GNPTAB GNPTG GOSR2 GPC3 GPR143 GREM1 GRHPR GRIN2A GRN GUCA1A GUCY2D GUSB GYPA HADHA HADHB HAX1 HBA1 HBA2 HBB HBS1L HCFC1 HCN2 HEXA HEXB HFE HGSNAT HIBCH HIKESHI HLA-DQA1 HNF1B HNF4A HOGA1 HPRT1 HSD17B3 HSD17B4 HSPB8 HSPG2 HTT HUWE1 HYLS1 IDS IDUA IFNGR1 IFT140 IGBP1 IGF1R IGHMBP2 IKBKG IL1RN IL2RG INF2 INSR INVS IRAK4 IREB2 IRF6 ISCA2 ITGB3 ITGB4 ITPA ITPR1 IVD JAG1 JAK3 KARS1 KCNH2 KCNJ11 KCNQ1 KCNQ2 KCTD7 KDM5C KEL KIAA0753 KIF11 KIF21A KIF22 KIF7 KIFBP KLHL40 KMT2D KRIT1 KRT1 KRT10 KRT14 KRT17 KRT5 KRT6A KRT81 KRT86 KRT9 L1CAM L2HGDH LAMA2 LAMA3 LAMA5 LAMB2 LAMB3 LAMC2 LAMP2 LARS1 LARS2 LDB3 LDLR LEPR LHCGR LIAS LIFR LIPA LIPT1 LMNA LMOD3 LMX1B LRP5 LRPPRC LRSAM1 LZTR1 MAGEL2 MAP3K7 MAPT MATN3 MBD5 MBTPS2 MCCC1 MCCC2 MCOLN1 MECP2 MED12 MEFV MEN1 MESD MET MFN2 MID1 MIP MITF MKKS MKS1 MLH1 MMAB MMACHC MMUT MNX1 MPDZ MPI MPL MPV17 MPZ MRPL44 MSH2 MSH6 MTFMT MTHFR MTM1 MUC1 MUTYH MYBPC3 MYCN MYH11 MYH3 MYH6 MYH7 MYL2 MYL3 MYL9 MYO15A MYO5B MYO6 MYO7A NAGLU NBN NCF2 NDP NDUFA13 NDUFAF5 NDUFS1 NDUFS2 NDUFV2 NEB NF1 NF2 NFIX NGLY1 NIPA1 NKX2-5 NLRP3 NMNAT1 NMNAT2 NOD2 NOG NOTCH1 NOTCH3 NPC1 NPC2 NPHP1 NPHP3 NPHS1 NPHS2 NR0B1 NR2E3 NRAS NRXN1 NSD1 NTRK1 NUBPL OCA2 OCRL OPA1 OPA3 OPHN1 ORAI1 OSGEP OSMR OTC OTOGL P3H1 PABPN1 PAH PALB2 PANK2 PAX2 PAX3 PAX6 PAX9 PCCA PCCB PCDH15 PCNT PDCD10 PDE2A PDE3A PDGFRB PDHA1 PDX1 PEPD PEX1 PEX10 PEX12 PEX13 PEX2 PEX26 PEX6 PEX7 PGAP3 PHEX PHKA2 PHOX2B PIEZO1 PIEZO2 PIGA PIGL PIGN PIGS PIK3CD PITX2 PKD1 PKD2 PKHD1 PKLR PKP2 PLA2G6 PLN PLOD1 PLP1 PMM2 PMP22 PMS2 PNKP PNPO POLG POLR1D POLR3A POMGNT1 POMT1 POMT2 PORCN POT1 POU4F3 PPA2 PPIB PPT1 PQBP1 PREPL PRF1 PRKAR1A PRNP PROC PROKR2 PRPF31 PRPH2 PRRT2 PRSS1 PSEN1 PTCH1 PTEN PTPN11 PTS PYGM RAB3GAP1 RAD51C RAD51D RAF1 RAG1 RAG2 RAPSN RARS2 RASA1 RASGRP1 RB1 RBM10 RBM20 RBM8A RECQL4 REEP1 RET RFX5 RHD RHO RIPK4 RIT1 RMND1 RNASEH2A RNASEH2B RNASEH2C RP1 RP2 RPE65 RPGR RPL11 RPS19 RRM2B RS1 RSPH4A RTEL1 RUNX1 RUNX2 RYR1 RYR2 SACK1H SACS SALL4 SAMHD1 SBDS SCN1A SCN4A SCN5A SDHA SDHB SDHD SEPSECS SERAC1 SERPINA1 SERPINC1 SERPING1 SETD2 SFTPC SGCB SGCE SGCG SGSH SH3BP2 SHH SHOX SIK3 SIX3 SLC12A1 SLC12A6 SLC16A2 SLC17A5 SLC19A3 SLC22A5 SLC25A1 SLC25A13 SLC25A20 SLC26A2 SLC26A4 SLC29A3 SLC2A10 SLC2A2 SLC34A1 SLC38A8 SLC45A2 SLC5A7 SLC6A5 SLC6A8 SLC9A6 SLURP1 SMAD3 SMARCB1 SMCHD1 SMN1 SMPD1 SOD1 SOS1 SOX10 SOX9 SPAST SPG11 SPINK1 SPINT2 SPTB SPTLC1 SRD5A2 ST3GAL3 STAC3 STAMBP STAR STAT3 STIL STK11 STRC STS STT3A STXBP1 STXBP2 SUCLA2 SUCLG1 SUFU SUMF1 SUOX SURF1 SZT2 TAF1 TAFAZZIN TANGO2 TARS2 TBC1D24 TBCD TBCE TBP TBX1 TBX4 TBX5 TBXT TCIRG1 TCOF1 TCTN3 TERT TFAP2A TFG TGFB2 TGFB3 TGFBR1 TGFBR2 TGM1 TIMM8A TINF2 TK2 TMEM216 TMEM67 TMEM94 TMPRSS3 TMPRSS6 TNFRSF1A TNNI2 TNNI3 TNNT2 TNNT3 TNXB TOE1 TOR1A TP53 TP63 TPK1 TPM1 TPP1 TPSAB1 TREX1 TRIM37 TRIT1 TRMU TRPS1 TRPV4 TSC1 TSC2 TSEN54 TSFM TSPAN12 TSPAN7 TTC7A TTN TTR TUBB3 TUBGCP6 TWIST1 TYR UBA5 UBE2A UBE3A UMOD UNC13D UNC80 UPF3B UROS USH2A USP9X VAC14 VAPB VARS1 VARS2 VCAN VCL VCP VEGFD VHL VIPAS39 VPS13A VPS13B VPS33B VWF WAS WDR19 WDR35 WDR44 WDR45 WDR62 WFS1 WNT10A WNT10B WNT7A WT1 WWOX XIAP ZC4H2 ZIC2 ZIC3 ZMPSTE24 ZNF526
